Source: Rummagene, which extracts columns of genes from supplementary tables. Genes are given as human symbols even where the study used another organism, and not in the table's order.

Genes (38): AP3B1 BTK CASP8 CD27 CEBPE CIITA CORO1A CYBA DOCK2 FADD FASLG GATA2 IFNGR1 IL10RB IL17RA IL2RA IRF7 JAGN1 LCK MAGT1 NCF1 NFKBIA NLRC4 NRAS PIK3R1 PRF1 PTPRC RAB27A RFXAP RTEL1 STAT1 STX11 TBK1 TINF2 TNFRSF13C TNFSF12 VPS45 ZAP70
Column: Data_Sheet_1.docx-1-ACT1
Caption: T, B, NK, and dendritic cells (DCs). Conjugated anti-human monoclonal antibodies are listed in **Supplementary Table 1**  Click here for additional data file

Genes (38): ADA2 AP3D1 C3 CARMIL2 CD3D CD79A CTLA4 CYBB DOCK8 FCGR3A GFI1 IFNGR2 IKBKB IL12B IL17RC IL2RG IL7R IRF8 JAK3 LIG4 MALT1 MRE11 NCF2 NLRP12 ORAI1 PLCG2 PRKCD RAG1 SH2D1A STAT2 STXBP2 TCF3 TIRAP TNFRSF1A TRAF3 UNC119 WAS ZBTB24
Column: Data_Sheet_1.docx-1-ADA
Caption: T, B, NK, and dendritic cells (DCs). Conjugated anti-human monoclonal antibodies are listed in **Supplementary Table 1**  Click here for additional data file

Genes (34): ATM CARD11 CD19 CD3E CD40 CD79B CTPS1 DCLRE1C ELANE FERMT3 FOXN1 HAX1 IKBKG IL12RB1 IL1RN IL7 ISG15 LPIN2 MAP3K14 MST1 NFKB1 NHEJ1 NLRP3 PMS2 PSMB8 RAG2 SMARCAL1 STAT3 TAP1 TCN2 TICAM1 TLR3 UNC13D WIPF1
Column: Data_Sheet_1.docx-1-AICDA
Caption: T, B, NK, and dendritic cells (DCs). Conjugated anti-human monoclonal antibodies are listed in **Supplementary Table 1**  Click here for additional data file

Genes (35): BCL10 CARD9 CD3G CD81 CLEC7A CTSC DKC1 FAS FOXP3 IGLL1 IL10 IL12RB2 IL21 IRAK4 ITGB2 KRAS LRBA MCM4 MVK NFKB2 NOD2 PGM3 PNP PSTPIP1 RBCK1 RFX5 RNF168 SP110 STAT5B STING1 TAP2 TMC6 TRNT1 UNC93B1 XIAP
Column: Data_Sheet_1.docx-1-AIRE
Caption: T, B, NK, and dendritic cells (DCs). Conjugated anti-human monoclonal antibodies are listed in **Supplementary Table 1**  Click here for additional data file

Genes (37): BLNK CASP10 CD247 CD40LG CD8A COPA CR2 CXCR4 DNMT3B G6PC3 ICOS IKZF1 IL10RA IL17F IL21R IRF3 ITK LAMTOR2 LYST MEFV MYD88 NHP2 NOP10 PIK3CD POLE PTPN6 RFXANK RORC SPINK5 STIM1 TAPBP TERT TMC8 TNFRSF13B TTC7A UNG XRCC4
Column: Data_Sheet_1.docx-1-AK2
Caption: T, B, NK, and dendritic cells (DCs). Conjugated anti-human monoclonal antibodies are listed in **Supplementary Table 1**  Click here for additional data file

Genes (6): BTK CD40LG ICOS IKBKG IL10RA IL21R
Column: Data_Sheet_1.docx-3-Gene_defect
Caption: T, B, NK, and dendritic cells (DCs). Conjugated anti-human monoclonal antibodies are listed in **Supplementary Table 1**  Click here for additional data file

Paper: PMC6362422
